Paper: PMC12755992
Source: Rummagene, which extracts columns of genes from supplementary tables. Genes are given as human symbols even where the study used another organism, and not in the table's order.

Column: main.nxml-Table_1-Unnamed_0; main.nxml-Table_2-Unnamed_0
Genes (12): CCL2, CCL3, CCL4, CCL5, CXCL10, IL13, IL17A, IL1RN, IL4, IL6, IL7, IL9
